Paper: PMC9899220
Gene lists read by software from the paper's tables and supplementary files (Rummagene). Names were converted to human gene symbols, whatever the organism studied; row order is not kept.

Column: 41598_2023_29153_MOESM1_ESM.docx-0-Gene_Symbol
Caption: for RA diagnosis. A detailed flowchart of our study is shown in Supplementary Fig. **S1**  Supplementary Information 1
Genes (168): RERGL, PIM2, EIF1AY, TLR8, EGR1, MAOA, TOP2A, PRKCZ, TRAT1, CCL19, NDRG2, IL2RG, LDB3, SDC1, SNX10, RHOH, GZMA, LYVE1, DDX3Y, RRM2, CD247, PLA2G2D, PLXNC1, TK1, BCL11B, TYMS, ADH1B, AQP9, CXCL13, GAP43, SLC2A6, MMP3, FKBP11, C7, NFIL3, CXCR4, BLNK, P2RX5, DOCK10, PNOC, GZMB, MZB1, TNFSF11, KIF20A, DHRS9, AKR1B10, CXCL9, CAPG, CCL5, ISG20, CST7, CXCL6, KIF11, ABCA8, ITGB2, NUDT1, CXCR3, SEMA3E, LY9, LRRC15, JUNB, LCK, SLC19A2, ACACB, CD3D, TMEM255A, PHKA1, ENO3, LRP1B, CCR5, ICAM3, LPL, SEL1L3, LAMP3, TRAF3IP3, AIM2, IL32, ADA2, CXCL10, ARC, PITX1, TRHDE, RASGRP1, MS4A1, GPRC5A, GZMK, TACC3, MMP1, APOD, SLAMF8, FHOD3, DLGAP5, GPR18, PVRIG, SAC3D1, PCK1, ASPM, PTPRCAP, DAZL, MMP13, EREG, NR4A1, GZMH, CD300A, ADAM28, MELK, HLA-DRB4, SPP1, GNLY, TENT5C, SLAMF7, CD27, CYTIP, EVI2B, CCL18, FMO2, TNFRSF17, CORO1A, FKBP5, ANGPTL7, SPAG4, PLIN1, LCP1, CHRDL1, JCHAIN, QPCT, CD2, KCNN4, FABP4, PLEKHO1, RPS4Y1, KMO, IL21R, KCNK3, CLUL1, NCOR2, TPD52L1, CDK5, C6, TPX2, ITGB7, SEMA4A, SHCBP1, SLC39A8, CD52, ITM2C, NR4A2, CD72, RAC2, FZD2, TMOD1, CDC20, IGK, HLA-DOB, FNDC4, CEP55, LAMA2, CRTAM, ADAMDEC1, ITGA4, IGLL5, PDK4, NKG7, LGALS2, CD3G, ROR2, FOSB, IL7R
